Paper: PMC4777538
Gene lists read by software from the paper's tables and supplementary files (Rummagene). Names were converted to human gene symbols, whatever the organism studied; row order is not kept.

Column: pone.0150382.s008.xls-Sheet1-Unnamed_0
Caption: to investigate the situation in clinical samples, we acquired 11 frozen prostate cancer biopsies (**S2 Table**)  Gleason score and stage of the clinical samples.(XLS)  Click here for additional data file
Genes (6): C3, C4A, C5, C7, PLAC8, SUPT20H
